Paper: PMC13782894
Gene lists read by software from the paper's tables and supplementary files (Rummagene). Names were converted to human gene symbols, whatever the organism studied; row order is not kept.

Column: BLOODA_ADV-2026-020849-mmc1.pdf-4-Chr
Genes (6): HLA-B TBL1XR1 TP53 MYC KMT2D KLF2

Column: BLOODA_ADV-2026-020849-mmc1.pdf-4-cDNA_change
Genes (10): POT1 NOTCH2 TBL1XR1 FAS CREBBP KLF2 TRAF3 ID3 KMT2D TP53

Column: BLOODA_ADV-2026-020849-mmc1.pdf-21-BCL10
Genes (14): ARID1A TRAF3 KMT2D BCL10 TNFAIP3 FAS ID3 CXCR4 SOCS1 TBL1XR1 CREBBP TNFRSF14 NLRP14 STAT6

Column: BLOODA_ADV-2026-020849-mmc1.pdf-22-NOTCH2
Genes (16): SOCS1 JAK3 MYD88 ARID1B TET2 PTPRD TP53 KLF2 TNFAIP3 STAT6 FBXW7 SPEN KMT2D BTG2 TMSB4X CREBBP

Column: BLOODA_ADV-2026-020849-mmc1.pdf-23-KLF2
Genes (18): NFKBIA BRAF CD79B ETV6 BTG1 MYD88 KMT2D H1-4 ATM BIRC3 KLF2 KRAS STAT6 SPEN TBL1XR1 TNFRSF14 CREBBP EZH2

Column: BLOODA_ADV-2026-020849-mmc1.pdf-24-TNFRSF14
Genes (18): PAX5 EZH2 SPEN BRAF TET2 CXCR4 SOCS1 NOTCH2 KLF2 BIRC3 ATM NOTCH1 CREBBP TBL1XR1 NLRP14 KMT2D H1-4 EP300

Column: BLOODA_ADV-2026-020849-mmc1.pdf-25-TCF3
Genes (13): MYC CHD2 BTG2 TCF3 CD70 TET2 PIM1 TBL1XR1 FAS H1-4 HLA-B TNFRSF14 KLF2

Column: BLOODA_ADV-2026-020849-mmc1.pdf-26-IKBKB
Genes (10): BTG2 TET2 IRF4 TMSB4X TNFAIP3 CD79B CD70 RHOA EZH2 KMT2D

Column: BLOODA_ADV-2026-020849-mmc1.pdf-120-ATM
Genes (13): ATM EP300 IRF4 TMSB4X SGK1 CXCR4 KMT2D TET2 EZH2 CDKN2A TNFRSF14 B2M CREBBP

Column: BLOODA_ADV-2026-020849-mmc1.pdf-122-KMT2D
Genes (12): MYC BIRC3 SPEN EZH2 STAT6 CREBBP SOCS1 TNFRSF14 TNFAIP3 JAK3 TP53 KMT2D

Column: BLOODA_ADV-2026-020849-mmc1.pdf-123-STAT6
Genes (8): RHOA CD70 CD79B TNFAIP3 TET2 KMT2D MYD88 EZH2

Column: BLOODA_ADV-2026-020849-mmc1.pdf-124-STAT6
Genes (11): EZH2 CREBBP B2M BCL11A JAK3 SGK1 BTG1 MAP2K1 SOCS1 H1-4 TNFRSF14

Column: BLOODA_ADV-2026-020849-mmc1.pdf-125-SOCS1
Genes (15): TET2 CXCR4 SOCS1 H1-4 PTPRD EZH2 MEF2B CREBBP ATM STAT6 BTG1 TNFRSF14 BCL11A XPO1 SMARCA4

Column: BLOODA_ADV-2026-020849-mmc1.pdf-126-TNFRSF14
Genes (19): CD70 BTG1 TNFAIP3 EZH2 STAT6 TNFRSF14 ETV6 POT1 CARD11 MYC TP53 H1-4 SGK1 EP300 CREBBP HLA-B KMT2D PIM1 SOCS1

Column: BLOODA_ADV-2026-020849-mmc1.pdf-127-CREBBP
Genes (9): ARID1A ATM TMSB4X TNFRSF14 SOCS1 EZH2 CREBBP KMT2D ARID1B
